Paper: PMC8005372
Source: Rummagene, which extracts columns of genes from supplementary tables. Genes are given as human symbols even where the study used another organism, and not in the table's order.

Column: 41366_2021_Article_753.nxml--Unnamed_0
Caption: Circulating inflammatory markers in childhood obesity were analyzed (Table **2**)  Sex-specific pattern of inflammatory markers in childhood obesitypg/mlTNF-αTNF-βVEGFIL-1αIL-1RAIL-2IL-4IL-6IL-8IL-10IL-12P40IL-13IL-15IL-17AIP-10CCL2CCL3CCL4
Genes (12): CCL2, CCL3, CCL4, CXCL10, IL10, IL13, IL15, IL17A, IL2, IL4, IL6, VEGFA
